Paper: PMC11812673
Source: Rummagene, which extracts columns of genes from supplementary tables. Genes are given as human symbols even where the study used another organism, and not in the table's order.

Column: v1.xml-Table_3-Marker
Genes (6): HSPA1A, OPTN, MAP1LC3A, TARDBP, GAPDH, VCP
